Paper: PMC5992755
Source: Rummagene, which extracts columns of genes from supplementary tables. Genes are given as human symbols even where the study used another organism, and not in the table's order.

Column: 13073_2018_551_MOESM1_ESM.docx-2-Table_S3_Gene_markers_for_principal_brain_cell_types_1
Caption: Mini Kit (Qiagen, Hilden, Germany). RNA-seq paired-end reads with read lengths of 2 × **1**  Supplementary results, tables and figures. (DOCX 2353 kb)
Genes (17): ALDH1L1, AQP4, CCK, CX3CR1, GAD1, GFAP, GJA1, GPR37, IL1A, MOBP, MOG, SOX10, SOX9, STMN2, SYN1, SYT1, TLR2
